Paper: PMC10282750
Source: Rummagene, which extracts columns of genes from supplementary tables. Genes are given as human symbols even where the study used another organism, and not in the table's order.

Column: DataSheet1.docx-5-Atom_1
Caption: Click here for additional data file
Genes (16): BBS9 C12orf57 C2 C3 C4A C5 C6 C7 C9 CD82 NUCLEOLIN PLAC8 POLR3G POLR3H SUPT20H TBL1XR1
